Paper: PMC11189333
Source: Rummagene, which extracts columns of genes from supplementary tables. Genes are given as human symbols even where the study used another organism, and not in the table's order.

Column: 10238_2024_Article_1392.nxml-Table_2-Gene_list
Genes (23): ANK1 BANK1 CBL CD40LG CR2 DHFR FASLG IL7R ITGA2B LAG3 MAVS MYO5B NBEAL2 NEIL3 NFKBID RECQL4 RPL5 RSPH9 SIX6 SLC27A4 SLC37A4 TALDO1 TNFSF9
